Paper: PMC10050890
Gene lists read by software from the paper's tables and supplementary files (Rummagene). Names were converted to human gene symbols, whatever the organism studied; row order is not kept.

Column: DataSheet_1.docx-1-circRNA_source_genes
Caption: of the seven candidate circRNAs were synthesized by BGI BEIJING Co. (Beijing, China) ( **Supplementary Table 1**)  Click here for additional data file
Genes (64): MPZL1 ZC3HAV1 MAPK1 CCT2 TRABD2A SCMH1 PDE8A PTK2 MARK4 FNDC3B TENT2 ATG7 HIF1A MTHFD1L POLR1C SDK1 SGMS1 UBR3 DENND4A SCAF11 RNF144A DHCR24 SOBP RDX CTBP1 GDI2 PLCE1 ESYT2 TLL2 RHOBTB3 CEP192 KLHL24 BIRC6 ZBTB44 DOK5 AKAP7 PAFAH1B2 CCDC66 CEP95 MAN1A2 MSANTD3-TMEFF1 PGR HAS2 JAK2 NLK GFPT1 MOB3A ENC1 SEPTIN10 TMEM38A SLC47A1 WDFY3 DAB1 HOOK3 ATXN10 HERC5 TET3 WSB1 PIK3R1 DHTKD1 USP33 RERE MCF2L2 EFR3A
